Paper: PMC8290256
Source: Rummagene, which extracts columns of genes from supplementary tables. Genes are given as human symbols even where the study used another organism, and not in the table's order.

Column: Table_2.xls-BGCsi_vs_BGCC_gene_DE_signi_add-GeneName
Caption: Click here for additional data file
Genes (334): ZBED8, S100A2, SPINK6, CATSPER1, MICAL2, BCLAF3, TBX1, BTG2, SPC24, FXYD3, LIMK2, TSPYL4, ANKRD50, COL20A1, PTTG1, ZDHHC23, FNDC10, SLC10A3, EOLA1, ADAMTS7, LSMEM2, HHIPL2, MKI67, CCNB1, NAA30, PNPLA7, SYCE2, CRISPLD2, H4C14, AIF1L, PHGDH, ERO1B, GLTPD2, CEACAM19, COL4A6, RMI2, NEDD8-MDP1, DKK1, GARIN1A, AVIL, MYO7B, SEC22A, RNF6, THSD1, OAZ3, TMEM40, TAGLN, TXNIP, DCUN1D3, NCAPG, CFAP161, H2BC12, PTPRQ, DIAPH3, EHD2, CKAP2L, CES2, CYSRT1, KIF15, CDC20, C1QTNF12, TUBGCP6, H2AC25, RRS1, SNRPD1, CDK5RAP2, TNFRSF10A, CSDC2, FAM78A, MYEOV, HBE1, ADGRB2, XAGE2, ALOX5, STIL, FOSL1, ELAPOR1, DLGAP5, PSMB9, OLR1, CRYAB, VWA1, WDR5B, CIT, LIF, SAMD11, MARS2, MYC, CD44, ZNF488, IFITM10, LMF1, POLD4, ARVCF, DUSP14, SKA1, TOP2A, DEPDC1, RUNX1, MLPH, CHST3, H3C8, AQP1, NLRP1, CKMT1B, TNFRSF10C, ANTXR2, ZNF513, EID2, GADD45A, CDK1, APOBEC3B, RAPGEF3, CDKN1A, RYR1, ORAI3, RPS6KL1, TP53INP2, CRYBG3, GNB1L, SESN2, LHX6, SAA1, CMTM3, SPHK1, HMMR, ZNF530, SLC35E3, FBN1, SESN1, ATOH8, NCBP2AS2, TYW2, CHST13, FDXR, CDCA3, HSD11B2, ZNF841, OASL, H2BC9, METTL4, FAHD1, TP53INP1, CALHM2, H2BC12L, TRIML2, GNB3, MMP19, H2BC17, PCLAF, CCDC9B, NELFE, BORCS6, H2AC11, PLAAT4, ZBTB26, KLHL30, NKAIN4, MYBL2, SAR1A, SMPD1, PMEPA1, TCOF1, HPDL, TUBA1B, ARHGAP19, SPIN4, YBX2, S100A3, TMEM37, ABLIM3, ZFYVE1, PINLYP, PAQR4, BBC3, ZNF440, WDR89, HMGB2, NRARP, KIF11, AEN, SEMA6D, MAGEF1, PARD6G, SULF2, TMEM203, TRIM22, FGFR4, TRIM69, LZTS3, ZNF451, IL11, TLCD1, KCNMB3, DDX60, VEPH1, SRXN1, KLF7, C6orf47, PBK, KIF4A, PIF1, SCIN, RABGEF1, EDA2R, ATXN7L3B, CENPE, CSF1, TIGAR, B4GALT4, WFIKKN1, EFCAB13, GPR75-ASB3, ANO2, KIF20A, CA12, CKS2, BIRC7, TMEM217, SERPINB5, H2BC11, CALML6, HAS3, CNOT12, KRT18, YPEL3, POLH, RAB27B, GIPR, ZNF814, CYGB, MDM2, STEAP4, OLFML2A, H2BC21, RRM2B, TSEN15, MCM3, GSG1L2, RENBP, CHML, CCL26, PPP2R5B, MYLK3, H2AC13, TINAGL1, SYTL1, H2AX, PLCXD2, CCDC71, ZDHHC11, E2F8, EPCAM, H3C4, PDE6G, ZSCAN2, BIRC5, EXO1, KDM8, CFAP157, PRR11, BCAM, CIP2A, ESCO2, LARP6, TP53I3, FRRS1, KCNQ2, CSTF2T, IL6, TSPAN10, MND1, TM4SF19, HNRNPUL2, DNMT3B, GAS1, TSPAN1, CCNA2, SLC22A31, CCNG2, LCMT2, SPC25, F3, SPOCD1, NDC80, PSG2, BUB1B, TCIM, PROCR, UBQLN2, FZD7, H4C9, VAPA, FBXO5, CEP55, RAD54L, PLK1, NEK2, QRICH2, NBPF4, E2F2, PSORS1C1, PBX3, SHLD1, CCL5, PDE10A, TNFSF9, LIMA1, NRGN, SEC61A1, SH3BGRL3, TK1, HTR1D, PAPLN, SDHAF1, DCBLD2, CD68, XRCC2, GDF15, SMIM12, ZG16B, NECTIN4, RAET1G, H3C10, SMIM10, ZMAT3, PIR, CD101, FSBP, RRM2, XRCC1, NEIL3, FAS, SERPINE2
